Paper: PMC11613554
Source: Rummagene, which extracts columns of genes from supplementary tables. Genes are given as human symbols even where the study used another organism, and not in the table's order.

Column: mmc1.docx-0-Gene
Genes (6): ARID1B, PHF6, SMARCA4, ARID2, SMARCB1, ARID1A

Column: mmc1.docx-1-Gene
Genes (6): SMARCA4, ARID1A, SMARCE1, ARID2, ARID1B, SMARCB1
